Paper: PMC13771608
Gene lists read by software from the paper's tables and supplementary files (Rummagene). Names were converted to human gene symbols, whatever the organism studied; row order is not kept.

Column: ccr-26-1365_supplementary_study_1_suppss1.pdf-20-Cohort_Number
Genes (6): C6, F3, F2, PLEKHM1, C2, DIO2

Column: ccr-26-1365_supplementary_study_1_suppss1.pdf-23-Unnamed_9
Genes (6): F3, DIO2, C6, F2, PRB3, PLEKHM1

Column: ccr-26-1365_supplementary_study_1_suppss1.pdf-84-Unnamed_9
Genes (5): C6, DIO2, PRB3, F3, PLEKHM1

Column: ccr-26-1365_supplementary_study_1_suppss1.pdf-152-AKT1
Genes (10): ALK, BARD1, CCND2, ATM, BRCA2, ARID1A, BRIP1, BRAF, CCND1, BRCA1

Column: ccr-26-1365_supplementary_study_1_suppss1.pdf-152-CCND3
Genes (10): FANCL, CCNE1, ERCC1, CDK12, CTNNB1, CDK4, EGFR, CDKN2A, CHEK2, CHEK1

Column: ccr-26-1365_supplementary_study_1_suppss1.pdf-152-FGFR2
Genes (9): FGFR3, MSH6, MSH2, KRAS, MET, HRAS, NF1, MSH3, MLH1

Column: ccr-26-1365_supplementary_study_1_suppss1.pdf-152-NRAS
Genes (10): RAD51B, PIK3CA, NTRK1, PALB2, PPP2R2A, RAD51D, RAD51C, NRG1, PTEN, PMS2

Column: ccr-26-1365_supplementary_study_1_suppss1.pdf-152-RAD54L
Genes (6): ROS1, RB1, RET, TSC2, TP53, TSC1

Column: ccr-26-1365_supplementary_table_6_suppts6.xlsx-Fig6A_FC_adjustPval-Unnamed_0; ccr-26-1365_supplementary_table_6_suppts6.xlsx-Fig6A_FC_adjustPval-Unnamed_5; ccr-26-1365_supplementary_table_6_suppts6.xlsx-ApFig5_G12CvsD_FC_adjustPval-Unnamed_0; ccr-26-1365_supplementary_table_6_suppts6.xlsx-ApFig5_G12CvsD_FC_adjustPval-Unnamed_3
Genes (92): ICAM3, FASLG, ITGAM, CXCL8, LAG3, IL17RA, CXCL9, CIITA, IL6, IFNG, TAP2, STING1, ITGAX, CD40LG, CXCL1, STAT1, IL24, CSF3, MYC, CD8B, FAS, GNLY, GZMA, CSF2RA, GATA3, GATA1, TGFBR2, TAP1, IL1B, IDO1, CSF1, CXCR2, IL2RA, CD33, CD4, TGFBR1, CD274, CD3E, GZMB, IRF1, CD3D, CSF3R, MS4A1, CD247, CD3G, CD19, PRF1, PDCD1LG2, IL17A, IFNB1, IRF2, CSF2, CD40, HAVCR2, FOXP3, TGFB2, CXCL11, IL10, B2M, CCL8, CSF1R, CXCR3, TBX21, CGAS, CTLA4, TGFB1, PDCD1, IL11, CCR2, RORC, CCL2, CCR1, CCR3, TNF, CD14, IFNA1, CCL5, ICAM1, CD80, CXCL2, IL17RE, ICOS, CD86, IL6R, STAT2, NCAM1, CXCR1, CXCL10, CD8A, STAT3, CSF2RB, IL6ST
